Paper: PMC4176303
Source: Rummagene, which extracts columns of genes from supplementary tables. Genes are given as human symbols even where the study used another organism, and not in the table's order.

Column: 2040-2392-4-47.nxml--Gene
Caption: literature reviews underline the important role of genetic factors in the etiology of ASD [**1**]  Genes implicated in autism, epilepsy and/or intellectual disabilitySCN1ADeletionSCN2APoint mutationSCN3ASCN1BKCNA1KCNQ2KCNQ3KCNMA1De novoCACNA1ADominant inheritanceGABRA1GABRG2CHRNA2CHRNA4CHRNB2NLGN3NLGN4CDH8PCDH10PCDH19NRXN1CNTNAP2SHANK2SHANK3SYNGAP1CDKL5ARXATP1A2SLC2A1Recessive inheritanceSTXBP1
Genes (29): SCN1B, SCN1A, CHRNA2, PCDH19, ARX, STXBP1, SYNGAP1, CHRNA4, SHANK3, ATP1A2, CDKL5, KCNA1, KCNQ2, CHRNB2, SCN3A, CDH8, PCDH10, SLC2A1, KCNQ3, CACNA1A, KCNMA1, NLGN4X, GABRG2, SCN2A, CNTNAP2, NRXN1, SHANK2, NLGN3, GABRA1
